Source: Rummagene, which extracts columns of genes from supplementary tables. Genes are given as human symbols even where the study used another organism, and not in the table's order.

Genes (22): RIN2 ADARB2 NKD1 CFAP61 EIF2AK4 SLC35C1 FGFR2 IL27 FAM168A SERPINF1 KIAA0513 NRIP2 STX2 ZNF726 SMYD4 TNFAIP8 SORBS2 PLEKHG3 MOBP ADCY2 PDCD1 SPATA13
Column: 41398_2023_2709_MOESM1_ESM.docx-0-Šidák_p_05_3
Caption: plot for the main effect of PA is presented in the SI, Supplementary Fig. **1**  Supplemental material

Genes (16): HOXA5 WHRN MTCL2 NKX2-6 KIAA0586 IL5RA LYNX1 ZNF875 ICOS HIVEP3 CIMAP2 UQCC4 P4HB MAP2 MUC4 DUSP19
Column: 41398_2023_2709_MOESM1_ESM.docx-1-Šidák_p_05_3
Caption: plot for the main effect of PA is presented in the SI, Supplementary Fig. **1**  Supplemental material

Genes (32): MAST1 GRAMD1A RWDD3 ZMIZ2 SACK1A GPR25 CLDN9 GET1 SLC43A2 PCDHGA4 PRX AIRE TNXB TACSTD2 DIRAS3 TUBGCP3 BOLL NRIP2 PDGFRL ADAM30 NTM LGR6 H2AZ2 MEI1 PRSS22 MNT BRSK2 NR1H3 EMILIN1 SORBS2 TNFRSF4 FCRL6
Column: 41398_2023_2709_MOESM1_ESM.docx-2-Šidák_p_05_3
Caption: plot for the main effect of PA is presented in the SI, Supplementary Fig. **1**  Supplemental material

Genes (18): DNALI1 MOBP KLHDC4 NRARP PRRT1 ABAT TMEM232 BOLL BTBD3 MYO1F RAD52 MOV10L1 SLC38A1 SMG6 NRP2 TACSTD2 STMN1 C1orf35
Column: 41398_2023_2709_MOESM1_ESM.docx-3-Šidák_p_05_3
Caption: plot for the main effect of PA is presented in the SI, Supplementary Fig. **1**  Supplemental material

Genes (5): BAHCC1 NANOS2 SLC2A14 MOBP HOXA4
Column: 41398_2023_2709_MOESM1_ESM.docx-4-Šidák_p_05_3
Caption: plot for the main effect of PA is presented in the SI, Supplementary Fig. **1**  Supplemental material

Genes (29): SLC44A4 MX2 GRHL3 PPP1R18 NKX2-6 ICOS KLRC4-KLRK1 SNX8 SEPTIN9 LSM12 LYNX1 CTNS CLEC3B P4HB STX2 PDCD1 RTN4RL2 LINGO3 ZNF875 TCF3 SLC2A14 NANOS2 ISG15 CERS4 CXCR5 TP73 ZNF154 MCF2L DGKD
Column: 41398_2023_Article_2709.nxml--Unnamed_1
Caption: overlapping bladder cancer-associated protein and neuronatin (BLCAP; NNAT, Šidák corrected p = 4.88E-03), nanos C**2**  Significant interaction between differentially methylated regions (DMRs) and perinatal asphyxia on Case/Control statusgeneLINGO3BLCAP;NNATNANOS2SLC2A14PDCD1LINC01258HKR1CLEC3BZNF154CTBP1;C4orf42SNX8TCF3RTN4RL2KIAA1949DGKDGRHL3PLCG1-AS1;PLCG1MIR596ALKBH3-AS1LYNX1ZNF876PISG15NKX2-6TP73CXCR5LOC134466SLC44A4SEPT9P4HBGHRLOS;C3orf42MX2CTNSLSM12KLRC4-KLRK1STX2MCF2LLASS4BAT1ICOS

Paper: PMC10774425
